Paper: PMC9526503
Gene lists read by software from the paper's tables and supplementary files (Rummagene). Names were converted to human gene symbols, whatever the organism studied; row order is not kept.

Column: oyac094_suppl_supplementary_materials.docx-1-Genes
Caption: the paired pNSCLC with paired samples group (60.3 vs 68.2, respectively, P = 1.4E−10) (**Supplementary Table S1**)  Click here for additional data file
Genes (15): MYC RICTOR NF1 NKX2-1 KRAS TP53 SMARCA4 CDKN2B CDKN2A PIK3CA KEAP1 STK11 EGFR RB1 NFKBIA

Column: oyac094_suppl_supplementary_materials.docx-4-Gene
Caption: the paired pNSCLC with paired samples group (60.3 vs 68.2, respectively, P = 1.4E−10) (**Supplementary Table S1**)  Click here for additional data file
Genes (15): PTEN CCNE1 RB1 SOX2 STK11 CDKN2A CDKN2B TP53 MYC KRAS PIK3CA ALK DNMT3A NFKBIA EGFR
